Gene lists read by software from the paper's tables and supplementary files (Rummagene). Names were converted to human gene symbols, whatever the organism studied; row order is not kept.

Genes (47): SCN2A, SMAD3, KDM5C, GRIN2B, COL5A1, COL10A1, DSG1, ATP1A3, KCNJ3, PAX6, NAA15, SMAD6, UBA2, ADAMTSL4, COL11A1, CUL4B, LMBRD2, POGZ, UBE3A, CDC42BPB, ADGRG1, ZNF469, SIN3A, BICRA, FBXO11, ANKRD11, CREBBP, PPP3CA, TLK2, PKHD1, SYNGAP1, SETD2, ADGRL1, DLL3, TONSL, STRC, PLS1, OTUD5, DDX3X, WNT1, MYO15A, ASH1L, COL4A1, SLC17A5, BRAF, PGM2L1, CUL3
Column: v1.xml-Table_2-Gene

Paper: PMC13512218
